Paper: PMC12084348
Source: Rummagene, which extracts columns of genes from supplementary tables. Genes are given as human symbols even where the study used another organism, and not in the table's order.

Column: 41598_2025_1049_MOESM3_ESM.xlsx-Sheet1-Gene
Genes (8): GAPDH MRPS27 MRPL49 MRPS10 MRPS9 TFB1M MRPS11 MRPS2
